Source: Rummagene, which extracts columns of genes from supplementary tables. Genes are given as human symbols even where the study used another organism, and not in the table's order.

Genes (19): MS4A1, PDCD1, GZMB, B2M, CTLA4, NCAM1, CD274, FN1, ACTA2, GAPDH, MKI67, H3C1, RPS6, CD4, ITGAX, CD68, PTPRC, CD74, CD8A
Column: Table_4.xlsx-Immune_Cell_Profiling_Core_必选-Unnamed_1
Caption: DSP probes list for proteins  Click here for additional data file

Genes (7): CD40, PDCD1LG2, CD27, ICOS, IL7R, CD80, CD44
Column: Table_4.xlsx-Immune_Activation_Status_Module-GeoMx_Immune_Activation_Status_Panel_Human_Protein_Module_for_nCounter
Caption: DSP probes list for proteins  Click here for additional data file

Genes (8): IL7R, IL2RA, CD40, CD44, ICOS, PDCD1LG2, CD80, CD27
Column: Table_4.xlsx-Immune_Activation_Status_Module-Unnamed_1
Caption: DSP probes list for proteins  Click here for additional data file

Genes (7): CD163, CEACAM8, FOXP3, FAP, CD34, CD14, PTPRC
Column: Table_4.xlsx-Immune_Cell_Typing_Module-Unnamed_1
Caption: DSP probes list for proteins  Click here for additional data file

Genes (10): TP53, BAD, BCL2L1, PARP1, FAS, GZMA, CASP9, BCL6, BCL2L11, NF1
Column: Table_4.xlsx-Cell_Death_Module-Unnamed_1
Caption: DSP probes list for proteins  Click here for additional data file

Genes (1794): CLEC4E, TRAF6, FUBP1, CD8B, TNFRSF4, KEAP1, TUBB, CCR9, CD1C, ACTR3B, CD28, ABCB1, CD207, WNT3A, GZMK, MPPED1, NOTCH2, LGALS3, RHOB, APP, SPOP, FLT1, VTCN1, CLEC14A, U2AF1, POLD1, E2F3, SF3A1, ADAM12, SERPING1, GIMAP6, COL6A6, KRT1, IL32, FGF3, TLR5, GAS1, CD81, TTR, STAT3, PDCD1LG2, CENPF, LCP1, NEFL, LDHA, EBI3, HIF1A, MAD2L2, DDB2, C5AR1, LAMA1, CDKN2A, GDF15, SOST, TBP, CUL1, EPHA2, CCL18, JAK2, GLUD1, NFATC3, FBP1, ERO1A, JUN, CYP8B1, GLI3, GRIN2B, MCAT, NR3C1, P4HA1, MAGEA1, LILRA5, H3C2, TNFRSF10C, MAGEA4, OLFML2B, PMAIP1, SNAI1, ULBP2, CX3CL1, CD34, BCL10, CCNE1, BLVRA, THY1, BATF, NDUFB4, TTPA, THBS4, IRF5, APOC2, NDC1, FOXL2, PRKCD, SRD5A2, SLAMF1, DUSP6, HEY1, ENDOG, REL, IL12RB2, CXADR, CD59, DEFB134, SRSF2, TNFSF18, PMEL, ALKBH3, TNC, CLEC4C, MAP3K8, HMGA2, NSD3, FOS, TIE1, IL22RA2, SPA17, ICAM1, CD3E, SPIB, ZC3H12A, PLA1A, ICAM4, GPX1, TNFSF4, CALML3, FGFR4, KRAS, CD63, PCK1, KMT2C, NFKB1, PRKAR1B, PFKFB3, CCND2, FLT3LG, SLC1A5, FEZ1, IL2RB, CACNA1D, PSAT1, RAG1, SHC4, AFDN, NPM1, FST, FZD1, CXCL11, IRAK4, RAD51C, NOX1, ITGA2B, CASP10, DNMT1, HHIP, NSD1, ICAM2, C1QB, SIRPB2, ANGPT1, SSX1, MLF1, IL1RAP, MSH6, IL20RB, ITGA5, CMKLR1, FOLH1, MMP1, SELPLG, TRAT1, SELE, BDNF, PTPN5, CEBPB, FGFR2, CCNA2, ITGB7, PGR, SOD2, RUNX1T1, LGALS9, CREB3L1, LOXL2, VEGFC, COX6B1, PNOC, SNAI2, IL23R, RPS6KB1, TYMP, NOTCH1, SIGIRR, RPS6, CDKN2C, PRF1, CASP7, CASP3, NUP107, SOX11, H3-5, RPS6KA5, INHBA, SP1, BCL2A1, TNFRSF10D, ETS2, SPO11, WNT10B, CD48, TLR1, CCL19, MECOM, PAX3, CXCR4, FGF13, ME2, BRD7, GMIP, EFNA3, CXCL10, OAT, CD44, GNAQ, COL5A2, H3C8, MRE11, PSMD7, ROCK1, POU2F2, ETS1, RAD52, EFNA5, SLC25A1, TGFBR2, ACVR1B, KDM6A, TSPAN7, SMC1B, FAM124B, CLEC5A, C3AR1, PDCD1, PRKAR2A, DDIT3, EDN1, PPP2CB, TAL1, PRG2, TREM2, HMGB1, PLA2G4C, ETV1, GZMH, FGF17, COX5B, ITGB6, PBRM1, FANCC, IL18, KDR, C1S, PVR, CDC14A, RPTOR, C9, HLA-DMB, F12, JAM3, LAMC2, PLCB4, KMT2D, BIRC3, TNFRSF14, CST2, ASPA, MAVS, IFNGR1, CDK1, CD33, IL1RAPL2, GRIN1, MKI67, EPO, FYN, CXXC5, E2F1, PIK3CB, PLAU, DLL1, CTSG, CEACAM6, TNFAIP3, RPA3, S100B, NECTIN2, SNCA, HACD2, STAT2, SEMG1, MAP3K12, CTAG1B, TSHR, CCL22, ATP5ME, MAML2, TNFSF8, RASAL1, TAB1, ABCF1, MSRB2, MR1, CCND3, MARCO, LY86, RAD50, ECSIT, RRAS2, EIF4EBP1, DUSP1, NKG7, CD69, HPGD, NDUFB1, FOXO4, TICAM2, COLEC12, TP73, STMN1, APOL6, PGPEP1, RIN1, MDC1, HLA-F, IL16, XCR1, PRC1, MYB, DAXX, CDK2, C4B, CTSH, CDKN2B, MS4A1, CCL20, MAP4K2, IL21, IL13RA1, RUNX3, NAALAD2, JUNB, PUM1, IGF1, PIK3R2, CACNB3, CSF3, CD86, CXCR1, E2F4, GNA11, PTGER4, PTTG2, LY6E, TMEM163, HSP90B1, ARID1A, WNT5B, HDAC11, NGF, CD24, PIN1, LFNG, NFKBIA, CDH3, SOS1, FGF21, CLEC4A, CACNG1, IL17RB, OLR1, HCK, MYD88, CCL15, PC, DUSP8, HLA-B, ITK, TLR7, DGLUCY, LILRA3, ACOT12, JAML, TICAM1, CFP, SMAD3, XRCC4, ATP2A2, DSP, NFATC4, SPRED1, SOX10, KIR3DL3, PRKAA2, ATP5F1D, IL1RN, RIPK1, RAF1, NR4A1, BMP2, RBL2, RASGRF1, PLA2G4A, ENTPD1, MMP9, FH, FOXP3, NOS2, MYCN, CRP, CES3, SSX4, PFKM, CD300A, CCNO, GUSB, IL11, ACTB, MCM4, CXCL5, HLA-DQA1, DTX1, NUMBL, S100A9, LRRN3, ALKBH2, SGK2, MCM5, LIFR, IDO1, ITCH, BTK, APLNR, IRF3, ZAP70, CHIT1, HES1, WIF1, FSTL3, SAMD9, NASP, MAGEA12, PRKCB, BMP5, HMGA1, ACVR1C, PARP12, PCNA, PGF, A2M, FUT7, TBXAS1, CACNA2D3, CDKN1C, CD8A, ASL, CHAD, DEPTOR, NKD1, IFNB1, PEBP1, CMA1, STAT4, CD4, MGMT, TLR8, SREBF1, LRP1, CD40, MAPK8, CACNB2, PAX5, MCM2, COL11A2, HDC, PARP9, C3, CSF2RB, TAPBPL, GADD45A, FOXJ1, PHGDH, MEFV, JAG1, PASD1, TFEB, CD68, RASGRP2, LEFTY1, H3C10, CARD9, PYCR2, EWSR1, LEP, PPARG, NUPR1, MAPK3, PPARGC1A, NFATC2, IBSP, KLF4, IDH1, IRF9, CR1, RFC3, IL17A, NRP1, PIK3CA, C8A, CAMP, IL18R1, MTF2, ZEB1, FANCA, HK2, AR, NDUFA12, CCR2, SIX1, RIMKLB, IGF2R, DUSP10, DPP4, FBXW7, IL5RA, PDK1, ACVR2A, FPR3, IL9, EOMES, MASP2, TLR6, IRAK2, FANCF, NRDE2, IL27, IL2RA, LAMP2, CD38, FADD, CTNNB1, PRKCE, SF3B1, NAT1, TDO2, CD1D, CD80, MPO, SIGLEC5, IFNA8, PSMC4, COX6A1, SMAD2, FGF18, BAMBI, TNFSF14, CHEK2, CREB1, AURKA, AXIN1, PLA2G6, CDH5, CDK6, IL21R, TLR3, HAMP, WNT7B, TNFRSF18, PAK3, PMCH, MRPL19, PDGFRB, HHEX, GNG4, CACNA1H, MASP1, PKM, PLA2G4F, IL15RA, EZH2, TGFB3, TBX21, STC1, TNFRSF13B, RASGRF2, CGAS, SIN3A, NFKBIE, AKT1, GLS, TTK, PML, RGMB, CKLF, LAT, BATF3, CDKN1A, WRN, MAF, CCL2, TERT, PRKCA, RB1, MAP3K13, SIRPA, BST2, CDC7, TNN, TRAF1, HSPA6, KIT, AURKB, HAVCR2, NDUFB10, ALCAM, SERINC5, MLANA, MAP3K1, PDGFRA, FGF12, PLA2G2A, SERPINA1, CD5, RANBP2, CTAGE1, MLPH, FLNA, PALMD, DLL4, CCR7, SPACA3, C1QBP, NDUFA1, ATG7, RAC2, CDH2, H2AX, PTGDR2, CTSS, RXRG, CYFIP2, CDC20, ARNT2, OSM, FZD8, NDUFB8, TMEM45B, FGF5, IFNG, ATRX, ERCC3, CREB3L3, NFATC1, STK11IP, PBK, PLA2G5, IRF7, MYCT1, CCL28, GSK3B, PSMB2, IL23A, PSEN1, TIRAP, MAPK10, TFE3, SAA1, SOX2, TNFRSF25, SERINC3, HLA-G, IFNAR2, E2F5, CCRL2, SHC3, SH2D1B, DKK1, NOS1, POU5F1, G6PD, CDK4, CDH11, PIK3CG, EFNA1, TLR10, TSLP, CCL5, CSF1R, CD47, LAMC3, SPRY4, AKAP1, HSD17B8, GAGE1, VEGFD, BCOR, LY96, GZMB, UBC, RIPK2, BBS1, EP300, PIK3CD, H3-3A, XPA, SDHA, CD58, SERINC1, RHOA, LIF, C6, TMEFF2, IFT70A, WNT7A, CD247, GTF3C1, ADGRE5, CLU, FCGR1A, SPINK1, AKT3, OTC, FOXA2, HDAC4, BMI1, SLC16A1, ARNT, TWIST2, TBK1, COMP, NDUFA11, HELLS, LAMP3, FAAP24, IFIH1, DACH2, IL17F, GBP4, ITGA8, LILRA1, VSIR, CD276, FANCG, TNFSF11, MIB1, CCL4, CD40LG, ITGA3, FCRL2, FZD9, SPRY2, COXFA4L2, HDAC10, ITGB3, RUNX1, ITGA9, IFIT1, MTF1, UBA7, MET, SMO, ACY1, BCL2L1, TPM4, GNAS, NDUFS7, PLA2G3, LTBP1, PPBP, CTLA4, IL33R, CDC6, HMGN5, SKP2, TNKS, MME, RBP4, JAG2, PPP3R2, LAMA3, FZD4, CD3G, LAIR1, NF1, ARG2, LILRB3, PTCH1, ICOS, ALDOC, WEE1, TIAM1, IL25, HDAC6, GDF6, JADE1, PYCR1, JUP, HERC6, ZBTB32, KLRK1, ATP11C, SERPINB5, MLLT3, DDX43, FGF20, NTF3, FGF6, FGF11, TSC1, MIA, MDM2, NCOR1, IL10RA, CCL14, CD1A, PECAM1, MAP3K20, GOT1, NDUFA2, CD209, ACTA2, CCL24, CD3D, HDAC1, UTY, NDUFA13, MAP3K14, FANCB, SYT17, IL22, PRKACA, TOX, MXI1, POLB, FCAR, FLT3, CD163, ANXA1, MAPK14, PPP2R3A, SMARCB1, TNFRSF9, C8G, PSMB8, GPX4, TFDP1, RASGRP1, TOP2A, KLRG1, WNT10A, APOB, HLA-A, TANK, PSMB10, BAX, NFKBIZ, B2M, UQCRQ, RAC1, RET, GABPA, CD83, ALDOA, C4BPA, GPSM3, IL7, LYN, FGFR3, LAMP1, IER3, KLRD1, OPN3, IRAK1, FGF22, SPINK5, IFNL2, CCL26, ICOSLG, HNF1A, HLA-DMA, MMP3, GRB7, DUOX1, MPL, NODAL, NOG, TRAF3, COL6A3, BMP7, LBP, PDPN, COL4A3, OAS3, LILRB2, TCF7L1, TFRC, RASA4, RICTOR, PTCD2, TNFRSF13C, HLA-DRB4, BLNK, CASP8, LILRA4, CCL16, CD1B, CD79B, AREG, ITGB4, IL12RB1, NKX2-1, KRT10, EGR2, CXCR3, ENG, PTCRA, CXXC4, C7, TCF3, SERINC2, BAIAP3, SMARCA4, NFIL3, POLR2D, CEACAM8, ILF3, BNIP3L, WT1, CACNB4, ROBO4, NECTIN1, CD9, PRL, COX4I1, WIPF1, BCL6, IL36R, HOXA11, KRT7, LRP6, PKP3, MUC4, RELA, FOXM1, HLA-DQA2, NOD2, LEPR, CXCR5, FANCL, ASCL1, CCL27, HLA-DRB5, GOT2, ITGAX, IL33, RRAD, CDKN1B, CREB3L4, FZD6, FGF9, UBB, FCGRT, SIRT4, LTB, ATG5, FGF16, KBTBD8, BRIP1, CEACAM3, HLA-E, CIC, CX3CR1, ELANE, CSF3R, MUC1, SLC16A2, ANGPT2, EGR1, FASLG, PIK3R1, RPL7A, WNT5A, NPM2, PRKACG, GPT, MCM7, ATF1, ID1, MEN1, FPR2, POLE2, EHHADH, CD7, CEBPE, CACNA1G, IFNA1, PSMB9, ANLN, ATOX1, SELP, COL3A1, LCK, AMBP, PBX3, VHL, ELK1, LAMB3, NT5E, MNX1, PAK5, CD84, TXK, PITX2, VCAN, HSD11B1, GNG12, NTRK1, TNFRSF10A, KRT5, FGF8, ROR2, SMC1A, FGF10, AXL, COL24A1, HGF, IL17RA, PPP2R1A, MYBL2, LTF, PKMYT1, ZEB2, SERPINH1, L1CAM, PLCG2, WNT3, HDAC5, STAG2, ZBTB16, FPR1, MAPK9, CHUK, TYK2, TNFRSF11A, TREM1, CD19, MFNG, TNFRSF1B, FGF2, CD70, ARID1B, FGF14, SOX17, COL27A1, FUT4, CXCL8, PRKDC, IL17B, RELN, HPRT1, CACNG4, NRAS, PCK2, TLR2, APH1B, MBNL1, IKBKB, APOE, ADH6, IL13, SOCS3, WNT6, CALML6, SMAD9, CXCL13, FGF4, CFD, BAG1, IL6ST, CR2, GZMA, PTGS2, FZD3, CCNE2, ADGRE1, IFNGR2, CXCL6, WDR76, KITLG, MAGEC1, HSPB1, CLEC7A, NCR1, PPP3CC, POLR2H, ASXL1, LAIR2, SLC11A1, MAP3K7, CD55, MNAT1, CCR4, CAMK2B, PRKX, TPI1, TAF3, CT45A1, CCL23, PLOD2, NCAM1, COL4A5, DIPK2B, ETV7, KRT14, MAP2K1, CREBBP, PRLR, NCF4, RSAD2, SMAD4, POU2AF1, BMPR1B, RELB, IL5, FAS, SETD2, GPR160, CD2, WNT11, MSH2, CTSW, GADL1, SRR, CD164, MBNL3, RNF43, DUSP4, SERPINB2, ATF3, PAX8, CD200, MS4A2, ITGA6, CCL25, FN1, TMEM140, ICAM3, STING1, TNF, CPSF7, C8B, PTPN11, AXIN2, ITGAL, PSMB7, CEP55, SPN, IGF1R, LRP2, SOX9, RPS27A, FZD2, PTTG1, MAPK11, RAB7A, SRP54, PDZK1IP1, DTX4, RPS6KA6, PLCB1, FCER1G, BTLA, MCL1, BMP6, FCER2, MS4A4A, KAT2B, PPP3CB, TP53, GTF2H3, ST6GAL1, PRM1, STAT1, ESR1, APOC3, PPL, UQCR10, MDM4, NLRC5, ITGB8, ACSF3, CXCL1, GNG7, RORC, PGM2, BCL2, MAP2K6, AMER1, VEGFA, PIM1, ARG1, GRIA3, MST1R, PPP2R2C, BIRC7, APC, LDHB, UBE2T, FEN1, FOSL1, COL4A4, EYA1, ITPK1, PIAS4, MYC, PVRIG, IRAK3, DOCK9, FGF19, CYBB, ANGPTL4, ISG20, NTHL1, NKX3-1, CYP19A1, WNT2B, GPI, FLNC, AQP9, PRR5, NOS3, SLAMF7, SBNO2, INPP5D, RPL23, CXCR2, MAPK12, KIF2C, VEGFB, CD36, MAPK8IP2, IL6, POLR2J, CCL21, RAD51, GBP1, FGF1, TCL1B, IL2RG, MRC1, PLA2G10, JAK3, HRAS, ADORA2A, CEACAM1, COL11A1, KLRB1, CCL17, BRD4, PROM1, CFI, LILRB1, TET2, GIMAP4, BIRC5, BAD, FZD7, CACNA2D4, LILRB4, CXCL16, KRT18, STAT5B, PTPRC, ASPNAT, RYBP, UQCR11, IKBKG, SELENOK, CREB5, ICAM5, CSF1, ERBB2, SH2D1A, CCL13, HLA-DPA1, NOD1, MFGE8, HLA-DOA, IFNA2, PPP2R2B, TNFSF13, EPCAM, TXNIP, TCF7, BAP1, DMBT1, FLNB, IL19, P2RY13, NDUFS8, KYAT1, GBP2, NDUFA3, IFITM1, RAC3, SMPD3, SOD1, SYCP1, DTX3L, KLRC1, CDC25C, ALK, PDGFB, SFRP1, APOA4, BRCA1, TNFRSF8, SLC7A5, YTHDF2, PRKACB, TCL1A, CDC14B, BST1, COL1A2, PF4, AIRE, HLA-DPB1, EFNA2, MLH1, PSEN2, NR4A3, CD99, TRIM21, TGFB2, EIF2B4, ITGA4, CRABP2, NFKB2, PRMT8, PLK1, SFXN1, TNFRSF1A, GADD45G, BNIP3, RIPK3, IFIT2, APOM, CDC25B, IL10, BRD2, CACNA2D1, DLL3, IL13RA2, NANOG, TPM1, RFC4, TGFBR1, MICB, LRRC32, NFAM1, API5, PDGFA, NEIL1, CTCFL, SIGLEC1, CD160, NOTCH3, DNAJC14, ITGA1, IL3RA, TECR, DST, BAGE, SLC2A1, LYZ, TXN2, TNFSF12, SKP1, CD274, ERG, PRAME, ITGB2, PARP4, LTK, F13A1, CCNB1, HK1, IL15, OAS1, AICDA, ETV4, TNFAIP6, IL12B, CXCR6, MEF2C, CASP1, PHF6, CACNG6, SFRP2, GATA1, ASNS, MX1, CD79A, PPP3CA, INHBB, UBE2C, IL4R, HLA-DRA, MELK, OTOA, COL1A1, BRCA2, KRT19, DSC3, C1QA, OAZ1, CCR1, MBL2, SFRP4, DUSP5, IL18RAP, GNGT1, PTPRR, DEFB1, CARD11, CALML5, AKR1C4, TMUB2, POLR1B, CHEK1, THEM4, CXCL12, ATG10, ITGAV, CXCL9, ROPN1, CBLC, MAPT, HLA-DQB1, GNLY, LAMA5, REN, LCOR, GATA3, IFITM2, IFI27, LEF1, PDGFD, DUSP2, MAPKAPK2, CLCF1, NID2, CNTFR, HDAC2, GATA2, CCR3, IL4, SIGLEC8, S100A8, CCL8, IL1R2, TNFSF15, STAT6, STK11, TNFSF9, ITGA2, IL6R, SELL, IRF1, IL20RA, ZBTB20, PBX1, NDC80, CTSL, CD22, MS4A6A, TLR4, IKBKE, NFE2L2, GRIN2A, ATR, WNT2, IFNAR1, DTX3, TLR9, ATG12, ASPG, TNR, ERCC2, SFN, IRF4, RIMKLA, LAMB4, ANP32B, IL1B, PMS2, DKK4, ITGAM, POLR2A, SHC1, USP9Y, RRM2, IFI35, HDAC3, CCL1, C2, SMC3, ELMO1, NDUFA7, PLCE1, SMAP1, BCAT1, SGK1, TNFRSF10B, IFIT3, TBL1XR1, TPTE, NUF2, PSPH, PLA2G1B, OAS2, HES5, SOCS2, HSPA1A, PTEN, MAGEB2, SYK, ZIC2, SLAMF6, IGLL1, NTRK2, NDUFB7, CBL, EXO1, CD14, CCR6, COL5A1, IDH2, DKK2, MICA, HLA-C, RIGI, EIF2AK2, CNOT2, PLD1, GPC4, CEBPA, LTA, PYCARD, CXCL3, IFNL1, NSD2, SLC39A6, NDUFB11, CXCL14, SPP1, TAPBP, TPO, IL3, IL7R, LRP5, BBC3, MUTYH, FZD5, TNFRSF11B, GRB2, FUT8, ID2, MAP2K4, P4HA2, FGF7, FGFR1, SUV39H2, FANCE, ZNF205, MAPK8IP1, FOXC1, CDH1, CD6, RBX1, CXCL2, EIF5AL1, C5, BLK, S100A12, TGFB1, EPM2AIP1, CCL7, TIGIT, SETBP1, IRF8, PYCR3, PRKCG, BLM, CD53, CACNA2D2, MAP3K5, MIF, FUT5, MMP11, TAP2, DNMT3A, MSR1, EGF, TPR, SOCS1, HLA-DOB, LGR5, TMPRSS2, PLAT, COL4A6, CLEC6A, BMP4, IL34, ARMH3, IL24, CCNB3, LIG4, COL17A1, MED12, TNFSF10, RORA, RAD21, CASP9, TYMS, EGFR, ID4, FAP, IL26, CD1E, GADD45B, RNLS, CACNA1C, GHR, HOXA9, SH2B2, CAPN2, APOA1, KDM5C, SPRY1, SOS2, OASL, MCAM, MAP2K2, APOA2, SMAD5, ADA, TNFRSF17, NLRP3, NGFR, BRD3, PNMA1, ARID2, POLR1G, PURA, F2RL1, CD46, MAGEC2, POLD4, EPOR, KLRF1, TWIST1, KRT17, CD74, TNFRSF12A, PIK3R5, TOLLIP, CCR5, IL1R1, CRLF2, AKT2, LAG3, MAPK1, TBC1D10B, PRDX5, BID, NBN, TAP1, CCL11, THBS1, ADM, WNT4, HOXA10, CD27, CD96, TRAF7, PLA2G4E, RPLP0, BRAF, ATF2, CYLD, FGF23, COL2A1, MMP7, CCND1, ELOB, ITGAE, ESR2, ORC6, ISG15, CSF2, ITGB1, ENO1, HSPA2, PDGFC, SAMSN1, TLK2, ADH4, SHC2, ABL1, MERTK, GZMM, IL22RA1, PRKAR2B, CCNA1, FCER1A, CACNA1E, CFB, WNT16, CPA3, CMTM4, S100A7, PSMB5, IGFBP3, IFI16, DDIT4, DAB2, TACSTD2, NCOR2, GLI1, TWF1, BMP8A, PIK3R3, IRS1, IHH, IRGM, PRUNE1, VCAM1, AMH, LY9, PLAUR, IL12A, FCN1, TRAF2, NDUFA6, CD244, IL2, IL1A, FZD10, IRF2, MTOR, TLX1, FOXA1, C1R, PPARGC1B, ATM, CDC25A, PRDM1, CDKN2D, MRM2, CD37, PPP3R1, IL11RA, CASP12, CD180, LTBR, ERCC6, MMRN2, CMTM6, JAK1, REPS1, LEFTY2, TNFSF13B, ATG16L1, SPANXB1, IFI6, NF2, FLG, ANKRD28, BCL6B, ITGA7, GLUL, HLA-DRB3, LCN2, THBD
Column: Table_3.xlsx-Probe_Details-GeoMx_Cancer_Transcriptome_Atlas_Probe_Details
Caption: the protein DSP assay, the probes targeting 45 proteins are provided in detail in **Supplementary Table S3**  DSP probes list for mRNA  Click here for additional data file

Genes (1777): ARG2, BCL6, ARMH3, GHR, CCL2, IFNGR1, COL11A1, LILRA1, ZEB1, FGF14, DDIT4, ALDOC, SLAMF7, STAT2, C5AR1, ABCB1, KLRG1, IL17RB, COX6A1, TPI1, IL5, OAS2, DUSP2, CSF3R, SIRPA, PLK1, HERC6, IL24, SIGLEC5, FOXJ1, TTK, MTOR, EFNA5, IRAK3, CASP3, LEFTY2, CCL23, MAPK1, BCL2A1, PDGFA, SHC2, MR1, MYB, MAPK11, BAMBI, PKMYT1, PAX5, FOXP3, HLA-DRB1, LILRB3, IL12RB1, NDUFB11, STK11, PRG2, LYZ, ASL, CACNB3, IL17RA, ITGB7, PRDM1, FGF11, AXL, CD24, GADD45A, IHH, PLA2G6, PRKACA, GMIP, PDCD1, CXCR4, POLB, ERCC2, NDUFB7, VEGFA, SEMG1, HDAC4, VCAN, PIN1, ADA, IL6, PRLR, DDB2, TAP2, GSK3B, FAP, RRAS2, LAIR2, CD33, TOLLIP, IRF5, MAPK14, SH2D1B, PTCH1, FLG, LCP1, INPP5D, SFRP1, FOXA1, BCL2, FGF12, ITGA7, CRLF2, TNFRSF12A, TNC, TNFSF13, CXCL9, ADH6, WNT3A, TWF1, LILRB1, CLCF1, UBB, HLA-DRB3, CCR3, IL4R, NDUFA11, MNAT1, MX1, SF3A1, VSIR, ETS2, CACNA2D3, CACNA2D1, LAG3, LDHA, PIK3CA, NPM1, CACNB2, CD55, KIT, TLR8, CDK1, CXCL16, CCL11, PSPH, TAL1, CTSG, IGF2R, FGFR2, TOP2A, PRKCD, FOXM1, PIK3R3, IER3, ANGPTL4, ACSF3, ROCK1, IL18, WNT4, SOD1, TMUB2, TYMP, FPR3, SNCA, SPRED1, MCAM, LRP5, BLNK, FUT5, CEBPA, NFKB2, PITX2, C1QA, RIMKLA, SOX9, HIF1A, KLRB1, EGR1, PLAU, OAT, KMT2C, TAP1, IL9, FGF18, HLA-B, GRB2, TSC1, CARD9, PLA2G5, ITGA2B, THBD, WNT2B, TMEM140, CEACAM1, TAPBPL, E2F1, TNFSF13B, COL6A6, TP73, E2F3, DTX3, ATG12, CAMP, CCL21, LIG4, STAT5B, RNLS, ITGB4, FCER1A, LGR5, TNFRSF10A, EPCAM, ELMO1, CGAS, UQCR11, RASGRF2, RAC1, DUSP1, PML, MCM7, ARID1B, S100B, GIMAP4, SOX17, BCL10, ZBTB32, IL1RAPL2, PLOD2, C8A, PSMB7, MAP3K8, NAALAD2, STK11IP, NCOR1, EPHA2, CHEK1, RAB7A, SRD5A2, TFEB, HMGN5, GATA3, LAMA1, HLA-DRA, IDO1, CD22, CDC14B, PPBP, HHEX, LTA, PTTG1, IRF9, JUN, NKX3-1, INHBA, CD180, MS4A6A, TANK, MED12, IRF2, TCL1A, PPP3R1, FUBP1, MEFV, ITGAM, MDM2, APOB, STAT4, CNOT2, FPR2, COX4I1, OAZ1, SPINK5, AKT1, HDAC2, COX6B1, ULBP2, PPP2R1A, SELE, CAMK2B, ASPNAT, NUMBL, SRSF2, FZD10, RPL23, WNT3, PAK3, SLAMF1, EGFR, NR4A1, CD83, BAGE, CCR9, PBX3, PGF, F2RL1, SERINC1, TRIM21, NTRK2, RYBP, WNT7B, IL3RA, PMS2, AXIN1, SLC7A5, H2AX, EWSR1, ITGAL, CTNNB1, SOS1, SMPD3, LRP2, NFKBIE, IL33R, BAP1, ATG5, ADAM12, SUV39H2, IL5RA, RPS6KA6, CACNG1, SLC25A1, FCGRT, CREB3L3, EPOR, DACH2, ZIC2, FZD8, ANKRD28, BAG1, MBL2, SELPLG, WNT7A, GPC4, CD207, CD9, FCN1, HHIP, BNIP3L, WIF1, SMAP1, PSMB2, PRL, MAPK12, JAK1, DUSP8, TACSTD2, TTPA, FZD1, ADGRE1, FSTL3, HGF, CD1C, PTGER4, CXCL1, GNG7, ATR, TIGIT, ANP32B, NPM2, SMAD5, LCK, TPO, FST, C6, CD40LG, NCF4, APOE, LTB, F12, TPM1, HLA-A, LTBR, IL12B, AICDA, PYCR3, BCOR, ANLN, CLEC4C, IFNB1, MARCO, NLRC5, H3C2, PRKCG, TNFSF9, GNG12, PIK3R5, CXCL8, PNMA1, SPIB, BIRC3, APOA1, NODAL, PPP2CB, PDK1, NRP1, IFNA1, KLF4, HES1, TNFRSF17, TREM1, STAT3, GRIA3, CD79B, FCAR, PLA2G1B, TUBB, CXCL12, E2F5, SAA1, ATG16L1, TGFB1, CCL8, PLA2G4A, MDC1, IL2RB, EHHADH, IL12RB2, VEGFC, HLA-F, ABL1, BMP5, CCNE2, ARNT, PTGS2, CMA1, HOXA11, TNFSF12, CD244, BRD2, RORA, ACTA2, MICB, NKD1, DLL1, SLAMF6, RICTOR, SLC16A1, IL11RA, MYD88, GPX1, CCL7, TPM4, CX3CL1, SPRY1, PIAS4, BLK, IL12A, LAMC2, GBP1, SIRPB2, PSMB5, SOCS1, CCR5, NDUFA2, IGF1R, LBP, NFKBIZ, CXCL11, PTCRA, TYMS, TBP, PLA2G2A, PAK5, MAP3K12, GPX4, SOD2, COL11A2, MAP3K5, IL1B, PSAT1, ERCC3, TNFSF4, EGF, PLA2G4F, BCL6B, SIN3A, E2F4, C1QB, ITGAV, ITGB3, IL2, TNFRSF10D, TNFSF14, HLA-DRB5, ENG, MAP2K2, IFNA7, TLR9, NKG7, ATP2A2, MASP2, ALKBH3, MS4A1, KDM5C, AR, SFRP4, TREM2, SPRY2, OTOA, GLUL, EOMES, LY86, CD6, LYN, PRKX, UBC, CDC20, MAPT, STAT1, HLA-DOA, AKT3, JAK2, GAS1, CES3, LAT, CDKN1B, MAP2K6, C9, RPS6, CCL15, TYK2, CREB1, CXCL14, F13A1, FAS, HDAC3, COL5A2, HSPB1, CD3D, ISG15, PTGDR2, ICOS, FANCC, CD58, TFDP1, ERCC6, FCER2, FCER1G, TMPRSS2, NOX1, TLR10, IFI35, TBX21, KAT2B, RELB, CCR7, PUM1, CASP10, HDAC11, MAGEA4, SERINC2, PTPRR, CCL22, MST1R, CD1D, IL22, S100A7, LDHB, CLEC4A, POU2AF1, SELL, FOXC1, CUL1, UBE2T, CREB3L1, REL, TNFAIP6, CLU, CCL28, LAMA3, BBS1, CXCR5, ADM, RHOA, DNMT3A, IL20RA, TNFSF15, COL4A6, GLUD1, IL20RB, COMP, POLR2D, C1QBP, CT45A1, CREB5, FLT1, FGF9, BRIP1, GRIN1, FGF23, FANCG, CX3CR1, MLH1, C3, FGF5, SGK1, PRKAR1B, CXCL13, CD1A, PLAUR, CD8A, IRAK4, EFNA2, SFN, TIAM1, TNFRSF11B, CD80, PPARGC1B, NGFR, CXCR1, TBXAS1, WNT11, CLEC7A, CTSW, APH1B, HK2, CD19, NFAM1, ST6GAL1, HDAC1, IFNG, RASGRF1, SERPINB2, PLA1A, HLA-DQA2, TNKS, GLS, JUNB, TOX, KDM6A, PLD1, SMC1A, NDUFA6, ATF2, LAIR1, TLR4, C2, FGF16, ITGB6, BCAT1, FGF19, PTCD2, UBE2C, CTSL, FGF6, HAMP, SKP2, MRE11, LEPR, PRM1, NDUFA3, PIK3CB, LY9, S100A12, PDZK1IP1, LY96, FZD7, EZH2, LAMC3, TNF, KBTBD8, TCL1B, MMP7, IL27, SP1, WT1, AURKB, KEAP1, TNR, CD74, LILRB4, PAX8, RPS27A, CCR6, AMBP, PGM2, HRAS, SERPINH1, GOT1, TRAF1, LY6E, SMARCA4, PAX3, HACD2, SHC3, DEPTOR, TNFAIP3, CD36, NID2, IL1R2, HEY1, MDM4, ELOB, TNFSF10, MCL1, MMP3, CFP, RIPK2, COLEC12, SMAD9, CLEC14A, KRT10, DPP4, ARNT2, PRKAA2, CKLF, LAMB4, IL1A, LAMP1, CXCR6, CD86, RNF43, LOXL2, TNFRSF18, BIRC5, HLA-DMA, CDC7, CDK6, CEP55, RIMKLB, BMP2, LEP, CCNE1, FGF7, TXK, IDH2, TNFRSF1B, FGF3, LRP6, ELK1, CACNA2D4, SFRP2, MAGEB2, CCR4, DSP, RXRG, RB1, ITPK1, H3-5, ITGAX, SMO, MFGE8, RAC3, CCL27, NOD1, ACVR1C, IRS1, GTF3C1, SOCS3, LEF1, ITCH, OLR1, STC1, RBL2, GZMA, IFIH1, ITGB1, LAMA5, PPARG, PURA, GDF15, IL11, P2RY13, ANGPT1, EBI3, CD38, ID1, ESR2, WDR76, ANXA1, GRIN2A, FEN1, HOXA9, TRAF2, HLA-DOB, CD47, PDGFRA, VTCN1, RPA3, MAPK10, IL25, CCL14, SHC4, TFRC, C3AR1, CASP8, POLR2H, CACNA1H, FOLH1, CST2, CBLC, IL34, CTCFL, TGFB2, CASP9, TBK1, SPA17, CSF1R, CCNA1, JAM3, PRKAR2A, ITGA8, RAD21, PPARGC1A, CCND2, CD48, VCAM1, CMTM6, IL17B, LRRN3, BMI1, JAG2, CXXC4, TNFRSF10B, HLA-DMB, RIN1, PRUNE1, CD70, MASP1, CALML6, PRKACB, TAB1, TLR5, IL15, PRDX5, BMPR1B, IL6ST, SPP1, APOL6, RIPK3, LRP1, CLEC6A, MIB1, PEBP1, CCL5, PPP3R2, NDUFA1, BMP8A, BID, PIK3CG, HLA-DQB1, DKK4, PALMD, MRC1, SMAD3, RAG1, PTPN11, LTF, GABPA, TNFRSF10C, MMRN2, NLRP3, NDUFA13, NDUFS7, FUT4, HLA-DPA1, HMGA1, MSRB2, NECTIN1, AKR1C4, BDNF, BRAF, CD28, BLVRA, CCL24, NT5E, APOC3, GADD45G, CASP12, HDAC6, CTAGE1, NRAS, FANCB, ESR1, SPRY4, ITGA9, PMEL, COL2A1, FAM124B, MCM2, FZD3, KRT19, HLA-DRB4, ME2, ZAP70, APOM, IFT70A, HSD11B1, MKI67, IL19, CARD11, CTLA4, ACTB, CCND3, WNT2, PPP3CC, NTRK1, SAMD9, MAPK8IP2, SNAI2, NOS1, BRD3, SOX11, CD79A, POLR1B, HLA-E, BBC3, PFKFB3, KRT5, JADE1, NOS2, HNF1A, FUT7, ZBTB16, PKM, ID2, FGF10, B2M, NECTIN2, CCL25, LRRC32, CR2, RPS6KB1, FZD5, FCRL2, PSMD7, CPA3, KLRD1, PIK3R1, PF4, SPOP, CD276, HAVCR2, SMARCB1, MSR1, CFB, SPO11, CACNA1C, NDC1, CCL20, ERO1A, TLK2, BRCA1, STING1, NUF2, BATF3, ZBTB20, RBP4, ERBB2, FN1, POLD1, CDC6, PDPN, MTF1, MPO, PPP3CB, LEFTY1, IFIT2, CSF2RB, MSH6, LILRA5, CDK2, POLR1G, PLA2G4E, H3C10, NEFL, CDKN2A, GRB7, NOTCH2, AKT2, MAP2K1, CD4, NDUFA7, APOA2, RAD51, CD59, JAK3, MS4A4A, REN, IL36R, CD247, ITGB2, PRKCE, NDUFB4, ERG, PLCG2, COL1A2, HELLS, DIPK2B, ATM, DST, PCK2, FLNC, PSMC4, KRT14, ASPA, TNN, VEGFB, GNAQ, RPTOR, ITGAE, TNFRSF14, IL10, SERPINA1, NASP, MLANA, PMCH, SDHA, LTK, ETV1, MMP11, APP, NCAM1, MEF2C, RASGRP2, PROM1, CD164, NDUFS8, IFNAR1, SH2B2, DOCK9, ATRX, CDC14A, FGFR4, PSEN2, UQCR10, FH, LAMP2, SYT17, IRF4, IL1RN, MAF, CCL16, RELA, GDF6, PECAM1, MYCN, CACNA2D2, NR4A3, MLPH, CNTFR, SOCS2, WNT6, BAIAP3, GLI3, MSH2, PBRM1, OAS3, LILRA4, KIF2C, IFNL1, CREB3L4, ICAM4, WNT5A, MCM5, BRD4, HPRT1, MAD2L2, FUT8, CXADR, NCR1, PPP3CA, S100A8, HES5, DUSP10, PYCARD, ICAM2, KYAT1, FAAP24, DUOX1, IL10RA, IFNGR2, SIRT4, SPACA3, PPP2R2B, CACNA1G, SIX1, SETBP1, IBSP, ITGB8, GLI1, IFNA2, LCN2, REPS1, KDR, ACOT12, HSPA1A, HLA-C, ATOX1, FYN, CCL18, AFDN, PIK3CD, CEACAM3, POLD4, DEFB134, COL17A1, PLA2G4C, NOD2, RUNX1, TGFB3, KIR3DL3, TRAT1, PDGFRB, PVRIG, IFNAR2, CYP19A1, ABCF1, MBNL3, DAB2, ITGA5, BATF, DMBT1, CD2, TWIST1, C8G, MBNL1, SLC2A1, OASL, RPL7A, USP9Y, UBA7, COL4A4, SYCP1, IL22RA2, HLA-G, KITLG, FGF13, GAGE1, RASAL1, CXCL5, CD81, IL1RAP, PTTG2, MLF1, ILF3, HDAC10, WIPF1, WNT10B, FANCE, DSC3, TPTE, TNFSF18, SPANXB1, SERINC3, MYCT1, FASLG, DTX1, MAP2K4, CDH3, PLA2G10, AIRE, AKAP1, PYCR2, NSD1, RPLP0, CAPN2, SHC1, RIPK1, RUNX1T1, PRMT8, SOS2, CDKN2D, LIFR, NDUFA12, ADORA2A, NCOR2, NAT1, ANGPT2, OPN3, TRAF3, TWIST2, CD300A, FBXW7, C4BPA, ICAM3, CXCR3, IRAK2, NKX2-1, SBNO2, CFI, CCL17, OTC, CCND1, APOA4, GPI, NFKBIA, TIRAP, IRF3, CD37, PCK1, PLAT, TNFRSF25, CD46, EIF2AK2, FOXA2, RFC3, ASPG, HLA-DQA1, LILRA3, SLC39A6, NTF3, NFATC2, TSPAN7, FGFR3, MMP1, TMEM163, THBS1, JAML, RET, CDH1, SMAD4, CEBPE, SMAD2, MAGEA1, RANBP2, CCNO, JUP, COL27A1, CDC25C, C1S, NFKB1, FGFR1, EPO, C8B, CACNB4, KLRF1, FGF21, PRKDC, SIGLEC1, NSD3, PRC1, BMP7, PBX1, MAPKAPK2, COL5A1, DTX3L, TNFRSF13B, PDGFC, COL4A5, DUSP6, RHOB, IKBKE, SIGLEC8, GPSM3, IL4, S100A9, CHUK, ACTR3B, GZMM, MUC4, TSHR, AMER1, CD63, TPR, TICAM1, MAGEC1, SLC11A1, ROBO4, FZD9, DDIT3, MAP3K7, KRT18, THY1, CD69, PSMB10, CREBBP, KLRC1, ENO1, IL1R1, IRF1, ADGRE5, FEZ1, MUTYH, PTPRC, MCM4, TXN2, TNFRSF11A, TBL1XR1, CBL, KMT2D, FGF4, CDKN1C, XPA, TNFRSF13C, ITGA2, NGF, HDC, AQP9, FPR1, MAGEC2, CALML3, COL4A3, ENDOG, ACVR2A, CTSS, FOS, TLR2, TCF7, IRGM, TNFRSF9, DGLUCY, BRD7, CYP8B1, FBP1, TLX1, RPS6KA5, CCL19, EIF2B4, DNMT1, FLNA, IKBKG, MET, BST1, SOX2, CENPF, ATG10, LFNG, FLT3LG, TFE3, CYLD, MMP9, ATP5F1D, PLCB1, CD14, CCNA2, LCOR, STMN1, NR3C1, IL33, CSF3, PLCE1, TCF7L1, TNFSF11, BIRC7, PFKM, CCL1, CXCL2, CEBPB, CD44, IL22RA1, PYCR1, SLC1A5, CDC25A, CD1B, IFIT1, FADD, CD53, IL21R, CLEC5A, PIM1, UQCRQ, THEM4, CSF2, INHBB, GTF2H3, MAPK8, YTHDF2, NDC80, GRIN2B, SERPING1, CEACAM8, NF2, FOSL1, GNGT1, ID4, IKBKB, ECSIT, ASCL1, RASGRP1, CIC, HDAC5, SF3B1, TAF3, CD3G, MAP4K2, VHL, ZEB2, IL13RA2, CACNG6, FOXO4, IGLL1, HSPA2, GADD45B, RRAD, PPL, DDX43, CD27, CXCR2, TLR1, G6PD, H3C8, BNIP3, POLE2, FGF8, HSP90B1, SOST, TIE1, SPINK1, ORC6, CYBB, TECR, MYC, MAVS, PDCD1LG2, COL24A1, MUC1, HK1, ETV7, GNLY, HLA-DPB1, TERT, EIF4EBP1, KLRK1, SLC16A2, ALKBH2, BTLA, IL3, IFI16, HSD17B8, SSX1, IL2RG, POLR2J, CD1E, GPT, CHIT1, BLM, TNFRSF8, ITK, IL2RA, CCNB3, CD274, KIR3DL2, SELP, MAP3K14, ITGA1, GATA1, CD200, CD96, SPN, AXIN2, EXO1, IL16, XRCC4, DAXX, FGF17, GNA11, IL7R, MAML2, NDUFB10, TP53, CALML5, UTY, WNT10A, POU5F1, GZMK, PRKACG, MME, ITGA6, PHGDH, CD3E, CCL4, NOG, MRPL19, NFE2L2, CR1, PNOC, MCAT, WNT5B, RELN, MLLT3, ATF1, C1R, NFATC4, PPP2R2C, CXXC5, VEGFD, NFATC3, ALK, TXNIP, FGF22, FZD6, COL1A1, COL6A3, EFNA1, KRAS, CTSH, CCNB1, SH2D1A, APC, SAMSN1, ATP11C, FZD2, TET2, PGR, FLT3, EP300, RORC, IFITM2, AMH, PCNA, CD163, TNFSF8, WNT16, PVR, FOXL2, CDH2, GBP2, TNFRSF4, P4HA1, P4HA2, TLR6, CACNA1D, PLCB4, LAMP3, PLA2G3, CD5, ACVR1B, MPPED1, RAD50, ENTPD1, HOXA10, HMGA2, JAG1, CD99, TRAF7, RAD51C, BST2, COL3A1, IL23R, SKP1, POLR2A, BMP4, FANCF, NF1, CD7, PRKCA, HPGD, CD8B, CSF1, NRDE2, CMTM4, SFXN1, MIF, FANCL, BAD, DLL4, FLNB, ZNF205, WRN, WEE1, SMC3, AREG, IFNA8, HMGB1, TDO2, NFIL3, ATF3, COX5B, CEACAM6, IRAK1, KRT1, PTPN5, CCL26, L1CAM, ASXL1, TCF3, CCRL2, DKK2, ATG7, HCK, KRT7, PIK3R2, LGALS3, GUSB, PGPEP1, XCR1, BMP6, FGF20, CPSF7, GNG4, SGK2, SETD2, OLFML2B, SIGIRR, MFNG, SERPINB5, SELENOK, CDK4, PPP2R3A, TGFBR1, CDH5, PSEN1, TGFBR2, NUP107, IGF1, CDKN2B, RAF1, FANCA, RFC4, IL17A, ITGA3, IFI27, ARID2, CDKN2C, PARP4, DLL3, TRAF6, PRAME, RBX1, ICAM5, STAT6, CRABP2, FGF2, MAPK9, OSM, IL17F, DUSP4, CD34, BRCA2, NSD2, MAP3K1, C5, PMAIP1, EDN1, GATA2, ZC3H12A, MPL, IL23A, PHF6, ALCAM, IL18R1, PRKAR2B, NOS3, PKP3, EFNA3, RAD52, MTF2, CDKN1A, IL18RAP, IL32, CHAD, PDGFD, PBK, CYFIP2, CXCL6, CD160, SERINC5, IL6R, MAP3K13, RIGI, ETS1, MRM2, LILRB2, TAPBP, SOX10, SRR, DUSP5, DKK1, PARP12, IL15RA, RAC2, CXCL10, CD40, MELK, DEFB1, TMEM45B, CCL13, EYA1, CCR2, API5, SMC1B, THBS4, MS4A2, PARP9, NTHL1, MERTK, C7, MICA, GZMH, CACNA1E, TLR3, GIMAP6, FZD4, BTK, CACNG4, CD209, SYK, SRP54, TBC1D10B, PSMB9, MECOM, CD84, PRF1, TSLP, A2M, CFD, LTBP1, CASP1, IFITM1, RGMB, STAG2, PSMB8, IRF7, TNFRSF1A, NFATC1, CD68, DTX4, MXI1, ADH4, SNAI1, ATP5ME, CDC25B, ROR2, IRF8, CHEK2, MAP3K20, ITGA4, NDUFB1, NUPR1, PC, CMKLR1, GOT2, MAPK8IP1, IFI6, MAPK3, NOTCH1, GADL1, AURKA, FGF1, BCL2L1, SREBF1, EPM2AIP1, IDH1, PDGFB, OAS1, CCR1, IFIT3, POU2F2, ETV4, NDUFB8, IL21, APLNR, NBN, IL13, GNAS, GZMB, PASD1, ELANE, TTR, LIF, ISG20, GBP4, MEN1, EIF5AL1, PRKCB, NEIL1, TLR7, RUNX3, MYBL2, NOTCH3, MNX1, IGFBP3, MGMT, CASP7, IL13RA1, CDH11, ARG1, DNAJC14, GPR160, LAMB3, ROPN1, RRM2, RSAD2, TMEFF2, ICAM1, IL7, PRR5, IL26, EGR2, CXCL3, CRP, ARID1A, MAGEA12, BAX, CLEC4E, COXFA4L2
Column: Table_3.xlsx-Probe_Details-Unnamed_2
Caption: the protein DSP assay, the probes targeting 45 proteins are provided in detail in **Supplementary Table S3**  DSP probes list for mRNA  Click here for additional data file

Paper: PMC8924137
